Source: Rummagene, which extracts columns of genes from supplementary tables. Genes are given as human symbols even where the study used another organism, and not in the table's order.

Genes (99): A2M, ADAM12, ADAM19, ADAM9, ADAMTS1, ADAMTS14, ADAMTS2, ADAMTS3, ADAMTS4, ASPN, BGN, BMP1, BMP2, CAPN15, CASK, COL11A1, COL12A1, COL15A1, COL16A1, COL1A1, COL1A2, COL23A1, COL27A1, COL3A1, COL4A1, COL4A2, COL5A1, COL5A2, COL5A3, COL6A1, COL6A2, COL6A3, COL6A6, COL7A1, COL8A1, COL8A2, COLGALT1, COMP, CTSK, DST, EFEMP2, ELN, EMILIN1, FBLN2, FBN1, FBN2, FGF2, FN1, FURIN, HAPLN1, HSPG2, ICAM2, ITGA1, ITGA11, ITGA5, ITGA8, ITGA9, ITGB3, ITGB5, LAMA1, LAMA2, LAMA4, LAMB1, LAMB2, LAMC1, LOX, LOXL1, LOXL2, LOXL3, LTBP2, MFAP2, MFAP4, MMP11, MMP14, MMP15, MMP2, NID1, NTN4, P3H1, P3H3, P4HA2, P4HA3, PECAM1, PLEC, PLOD1, PLOD2, PLOD3, PRKCA, PXDN, SCUBE1, SDC3, SERPINE1, SH3PXD2A, SPARC, TGFB3, THBS1, TNC, TNN, VCAN
Column: cd-21-0601_table_s2_suppst2.xlsx-Sheet1-Gene_symbol
Caption: Table S2  Click here for additional data file

Paper: PMC8831457
